Paper: PMC5132128
Source: Rummagene, which extracts columns of genes from supplementary tables. Genes are given as human symbols even where the study used another organism, and not in the table's order.

Column: BJH-175-318-s004.docx-1-HGNC_number
Caption: Table SI. Clinical details of all 57 samples submitted for analysis on the Oxford Red Cell Panel. Table SII. Nomenclature and references for the 33 genes on the Oxford Red Cell Panel. Table SIII. Details of all 32 mutations identified in samples from the 57 patients analysed on the ORCP. Table SIV. Mutations of uncertain significance identified in samples from 3 patients analysed on the ORCP  Click here for additional data file
Genes (27): RPL5, RPL19, GATA1, KIF23, DKC1, RPL35A, RPS17, CDAN1, NOP10, SEC23B, SBDS, RPS24, TERT, NHP2, RPL11, CDIN1, RPL26, RPS7, SLC25A38, RPS10, ALAS2, NT5C3A, PKLR, RPS19, G6PD, TINF2, KLF1

Column: BJH-175-318-s004.docx-2-Gene
Genes (9): SLC25A38, PKLR, CDAN1, SBDS, RPL11, RPS19, KLF1, RPS26, RPL5
